Source: Rummagene, which extracts columns of genes from supplementary tables. Genes are given as human symbols even where the study used another organism, and not in the table's order.

Genes (43): CLNS1A, HDAC6, RFX6, RAI1, GPAM, GOPC, MYO7A, TSPYL4, EDA, SLC25A45, PRSS23, WDR74, BZW1, CST6, SIPA1, VGLL2, HS3ST5, PIP4K2A, DNAJC1, PKMYT1, PTPRK, ARL2, IL1RAPL1, DLG2, DCBLD1, CUL3, MRPL49, ECHDC1, MLLT10, RIN1, PTER, NUS1, HDAC2, GAB2, CAPN1, BATF2, GPHA2, ZNF438, SLC39A12, RPP38, RPS3, CUBN, NT5DC1
Column: oncotarget-03-399-s002.xls-Suptable2-Unnamed_1
Caption: was performed. This resulted in 62 probes representing 50 annotated gene loci (termed “CGH-identifier”) (**Supplementary Table S2**)

Genes (18): ACER3, ARL5B, DNAJC1, SIPA1, INCENP, IQCH, SAC3D1, STIP1, EIF1AD, HIKESHI, C11orf68, SF1, MTPAP, NUS1, DRAP1, FHIP2A, PPP1R14B, USP6NL
Column: oncotarget-03-399-s002.xls-Suptable3-Aggressiveness_of_human_melanoma_xenograft_models_is_promoted_by_aneuploidy-driven_gene_expression_deregulation_Mathieu_et_al
Caption: was performed. This resulted in 62 probes representing 50 annotated gene loci (termed “CGH-identifier”) (**Supplementary Table S2**)

Paper: PMC3380575
